Paper: PMC6399059
Source: Rummagene, which extracts columns of genes from supplementary tables. Genes are given as human symbols even where the study used another organism, and not in the table's order.

Column: v1.xml-Table_2-Unnamed_8
Genes (13): CCDC85A FTO SEC16B LIN28B TMEM18 BSX CENPW KDM3B STK33 ZNF483 RORA NARS2 EEFSEC

Column: v1.xml-Table_4-Gene
Genes (7): TMEM18 SEC16B APOE KCNQ1 LDLR FTO PHACTR1
